Paper: PMC7640979
Source: Rummagene, which extracts columns of genes from supplementary tables. Genes are given as human symbols even where the study used another organism, and not in the table's order.

Column: pr0c00606_si_002.xlsx-Proteomics_-_PEAKS-Unnamed_1
Genes (869): HRG, YBX3, NSF, AHSG, APOA1, PIGR, CSNK1A1, ARHGDIA, MAPK1, MIF, UBE2D2, UBE2V1, CARM1, MMP9, FECH, RRM1, ZNF335, HBD, VDAC2, CALM1, TXN, XPO1, UBE2K, ARF1, ATG3, PSMC4, ORM1, SEC14L2, ACAT2, BCAP31, IST1, TET2, WARS1, ANP32A, MCTS1, YWHAE, SPTB, PPP1R7, NACA, LTA4H, COPS7B, RPLP2, ARPC1B, HPX, GFM1, EEF1A1, SERPINF2, ANXA4, HMBS, EIF4E, VTN, NQO2, ALB, PSMA4, HDHD2, HDDC2, LTF, PROS1, NUCLEOLIN, TKT, ATP5F1A, GAPDH, HBQ1, SUGT1, ZBTB42, SAA1, LCP1, TTR, GNPDA1, CALM3, OLA1, RAP2B, MTAP, ARHGDIB, PSMB5, PRDX6, CPB2, DARS1, MX1, UGP2, FLNA, DCUN1D1, CSE1L, OPTN, PRPSAP1, KEL, PAFAH1B1, NLRC3, ITIH1, CBX3, ADH5, PA2G4, ACTR3, STOM, ELANE, ANXA3, RAB8A, CAVIN4, PFN1, PPIA, MSN, FKBP1A, PPP2R5D, GMPPB, RAB5C, YWHAG, PSMC1, EIF5A, RPS12, AHCY, EZR, A1BG, UBE2O, PSMC2, ADD2, CHMP4A, KPNB1, DSCAML1, RBX1, BPGM, SOD1, SYNCRIP, SERPINA1, ANXA7, EPB41, ITGA2B, RNF123, ATIC, AGT, COPS7A, UBB, TMEM160, GDI2, PF4, VAMP3, C1R, PSMC5, ANK3, CAST, OSTF1, DDI2, FAM114A2, H2BC9, CAPN1, TPM4, PGAM1, GNAI2, LGALS3, MYL4, CA3, C6, AMPD3, LZIC, CNP, TPM1, PPME1, GSTO1, PPBP, DPP3, OTUB1, AZU1, RHOA, VBP1, DNPH1, GLRX3, PSMB7, MAPRE1, APOA2, H2AZ1, RDX, NAPA, PITHD1, GNPTAB, PRPS1, LIX1L, ANXA1, ITIH4, CORO1A, C1QB, PSMD2, LGALS3BP, SERPINB10, DDB1, RAB14, USP9X, HBB, H2BC5, PSMA1, TPT1, OLFM4, ACTN1, HK3, SNX2, CBR1, H2BC13, MAP2K2, HMGB1, GMPR2, SPTAN1, PGLYRP1, SERPINC1, PSMB8, RAN, PDLIM1, ASL, ITGAM, LIMS1, PSMA5, DNM2, SLC4A1, GSPT1, NUDT5, ZYX, EIF4A1, DOT1L, S100A9, HPRT1, PSMB3, ATP1A1, H2BC21, UBR4, PFDN2, CFHR1, S100A4, GSN, UBE2D3, ALAD, GSTT1, HNRNPH3, H2BC26, NECAP2, CPNE1, ABCB6, HSP90B1, PCMT1, NME2, TXNRD1, PNP, KDM1B, TAGLN2, GET3, HDGF, PSMC3, ATP6V1D, ITIH3, TBCA, FGA, IAH1, CFH, PGM2L1, CPOX, PFKP, CCT2, TAF2, PSMA7, RNASE3, PKLR, H2AZ2, AKR1C3, LRG1, ADSL, KRT10, SH3GLB2, IPO7, CNRIP1, CRKL, CAPZA2, ISG15, EIF1AY, PRDX1, GPX1, MPP1, F2, RANBP1, SMIM1, BID, HSP90AB1, FKBP4, CUL3, EEF1D, KRT9, CAPZA1, SLC2A1, NSFL1C, RPL9, YBX1, MMP8, RPIA, GTPBP1, KRT16, PEBP1, MTHFD1, AK1, ETF1, MYH10, H2BC12, APOD, CLNS1A, RTN3, GMDS, CCDC7, PYGL, CORO1C, CCS, PDCD6IP, UBE2N, CFL1, SLC14A1, CSTB, VCP, YARS1, ATP6V1A, H2BC14, ACOT7, TANGO2, APOC1, VTA1, IPO9, TXNL1, JCHAIN, MAP2K3, PCBP1, PSMD6, H2BC17, H3C1, VASP, ARF6, EIF3M, GPS1, PSMB4, DST, CYBB, F13A1, PRPS2, ABCB10, RUVBL2, NME1, TMOD1, NUTF2, EFHD2, GUK1, CAB39, ELOC, STARD9, GOT1, MEFV, CPN2, IPO5, USP5, PTPN11, GNAI3, C4B, DNAJB1, DNAJB2, NAPRT, DMTN, NOL8, ARPC4, INF2, PRDX2, UCHL3, MPO, AZGP1, IQGAP1, USO1, ATXN3, THBS1, SPTBN5, C3, PSMD1, CEACAM8, ZFHX4, H1-5, RAC1, S100A12, RPL19, YOD1, UROD, SFPQ, DCXR, PIP4K2A, VCL, CATSPERD, YWHAZ, DHRS11, SCP2, UBE2L3, BLVRB, PRPSAP2, FASN, PSMA6, BOLA2, CD5L, HNRNPA1, STX7, RNH1, LYZ, ANK1, NAMPT, CCT5, CTSD, NAGK, EIF6, C1QA, ALDH1A1, LDHB, CAT, HBM, GPX4, MYL6, PSMA3, RAD23B, HSPB1, TGM2, HNRNPA2B1, DNM1, F5, CLIC4, UROS, HP, PLEK, CALM2, EIF5, APOC3, PFAS, NOP2, AFM, BROX, ARIH2, HERC1, ANXA11, RAB10, FAH, TUBB, UBA1, AKR1A1, AP2S1, RIC8A, LXN, ARPC2, EEF1G, HSPA8, PDCD6, PSMC6, SERPINB6, COPS5, NAE1, ATP2B4, NAP1L1, C8B, OXSR1, PREP, LSP1, PSME2, RUVBL1, DNPEP, PSMD11, MUC19, A2M, CYBRD1, MINDY3, RAB1B, ALDOC, HEBP1, ORM2, LMNB1, CTSG, RFESD, FLOT2, PHB2, GRHPR, EIF1AX, ANK2, PPIB, CAVIN2, PZP, CASP3, NANS, RTEL1, SERPINA6, CCT8, TPI1, PRKACA, CUL1, GCA, ENO2, C1QC, BCAM, FLG, IGLL1, RHOG, RGS10, GAPVD1, AQP1, DHFR, ATP5F1B, FTL, CARHSP1, CDC42, PTBP1, HBA1, CARS1, SLC29A1, SPTBN1, CADPS2, APOB, CMBL, S100A6, AARS1, C4BPA, ITGB2, CAPG, GART, PTPA, ZNF263, H4C1, CFI, NPM1, RAB6B, SLC25A3, PSMD5, S100A8, KRT2, FH, LBP, ERMAP, PURA, IDH2, FN3KRP, ITIH2, C8A, PSMB6, VIM, HPR, DCTN2, NPEPPS, PTPRC, MNDA, PRMT5, VDAC1, MTPN, CPNE3, STXBP2, APOBR, TF, IMPDH2, LANCL2, CAPNS1, RAB7A, DIAPH1, XPO7, MRPL9, ADIPOQ, ATP6V1B2, DEFA1, UBAC1, CSRP1, CCT3, NIF3L1, PIN1, CFB, ACTR1A, RAB27B, PRKAR1A, CALD1, CLIC1, DBNL, ACTR2, RAB21, CCT7, CRP, COL1A2, SERPINA3, H2AC4, EIF2S1, APCS, APOA4, TALDO1, CLU, PSMD7, CYRIB, GPI, PTPN6, LYPLA1, TARS1, GBE1, TSN, PDXP, USP14, C9, SPTA1, RAD23A, BPI, RANGAP1, RHCE, GLRX, ADISSP, QDPR, HSPA4, ACTB, SH3BGRL, RANBP2, PGLYRP2, EPB42, TKFC, PITPNA, FLNC, ACTN4, KNG1, FAF1, ASPM, PPP6R1, CYB5A, STAB2, PARK7, COPS8, HSPA5, GSTP1, ATP1A2, H2BC12L, HSPD1, TCP1, UCHL5, CDC37, APOH, SKP1, GLO1, RSU1, SAA2, HINT1, FLOT1, PLBD1, PAICS, PPP2CA, PSMD14, PGM1, ZNF74, HK1, RETN, HBG2, SEC14L4, HNRNPA3, HNRNPU, F12, WBP2, NEDD8, HUWE1, MMRN1, GLOD4, PLIN3, DNAH2, THOP1, ACP1, FGG, CPPED1, ATP2A3, HAGH, MVP, CP, PSAT1, CCT4, TNPO1, KRT1, HMGB2, METAP2, RTCA, NCF1, FN1, GGCT, NAP1L4, RHAG, AP2M1, COL24A1, YWHAB, FGB, CA2, CD177, ADD1, HBE1, CLTC, GYPA, H2BC18, PAFAH1B2, USP15, MDH1, ABHD14B, HSPA1B, UBC, BLMH, CALR, H2AC25, H2BC4, PKM, TFRC, XRN1, CRLF3, VDAC3, H2BC15, DTYMK, FCGBP, PDIA3, PRDX5, CYB5R3, CCT6A, GFUS, RPS17, HNRNPD, CAP1, PSMD9, LDHA, ENDOD1, FBXO7, PSME1, GCLC, C7, STAMBP, MYO18A, C8G, SORD, MYL12B, MYL12A, FERMT3, EIF3J, SNCA, ALDH9A1, EPX, LCN2, ESD, ATP1A3, APRT, PSMD10, SEMA6D, BLVRA, GMPR, PGM2, STIP1, H2AC6, HSPA1A, COPS3, GSS, FN3K, CAPZB, APEH, PPP2R1A, BIN2, TTLL12, LAP3, ALDOA, PPIL1, ANXA5, VPS13D, GC, PLG, HNRNPH1, MTCL1, PDE1C, PRRC2B, OSBPL10, ARHGAP1, CTSB, IDH1, PFKL, SERPINB1, MACROH2A1, TSNAX, COPS6, ANXA6, EHD1, HBZ, KRT14, PSMB2, ARRB2, DNAJA4, PGK1, AP2A1, TBCEL, LAMA2, DDT, ST13, FDPS, AGO2, PSMB1, SELENBP1, SKIL, AIDA, SCFD1, GSTM3, VAMP2, GCLM, ZNF407, PSMA2, ITGB3, ACO1, PGD, APOL1, H2BC11, GNB2, COPS4, SH3BGRL3, PSMD4, AKR7A2, UBE2V2, ACLY, YWHAQ, EEF2, SERPINF1, ANXA2, GLIPR2, ACTC1, PCNP, H2BC3, ARG1, PHPT1, BSG, PPM1A, RAP1B, EIF4A2, PSMD3, REXO2, ENO1, TPM3, PEPD, PRTN3, KMT2B, TUBB4B, GANAB, AUTS2, SERPING1, APOE, WIPI2, CAND1, C5, EIF2S3, PAFAH1B3, CA1, ADK, RNPEP, IGFALS, MYH9, SAA4, SERPIND1, VWF, PSMD12, GSR, PPA1, TRIM58, PNPO, HBG1, C1S, WNK1, G6PD, ACTG1, TUBB1, DCTN1, HSP90AA1, HNRNPK, RHD, MPST, PSMD13, PSMF1, COPS2, AMBP, LASP1, FSCN1, CUL2, PON1, RBP4, AP2B1, SCARA3

Column: pr0c00606_si_002.xlsx-Peptidomics_-_PEAKS-Unnamed_2
Genes (449): AHSG, TMOD1, ALDOA, FN3K, CYB5A, PRDX2, IAH1, GLOD4, PIGR, SKP1, MTAP, SAA1, SKIL, PARK7, PHB2, CCDC7, RAB7A, MYH10, CYRIB, OLFM4, OTUB1, LMNB1, CPNE1, SNX2, SMIM1, GGCT, C4BPA, PURA, ELOC, HK1, OPTN, HUWE1, MYH9, PTBP1, CCN6, FBXO7, PHPT1, TKFC, STOM, GNPTAB, PPME1, LDHA, NUTF2, NOL8, INF2, PPM1A, RAP2B, AP2M1, MEFV, SERPINF1, WIPI2, FLOT1, SAA4, GNAI3, JCHAIN, ZFHX4, F13A1, LBP, PDE1C, SPTA1, EHD1, GMPPB, EIF3J, BCAM, ERMAP, AQP1, ANK2, BPI, HRG, COPS7A, CSN2, WBP2, AIDA, RHOG, NLRC3, CARM1, CAPZB, PRDX6, RHCE, PSMD4, PRPS1, KDM1B, PPP6R1, QDPR, TPT1, SPTBN1, CPNE3, ACOT7, PTPA, ADK, PRDX1, BOLA2, ALDOC, TKT, GANAB, SERPINA1, GMPR, BID, MTPN, TAF2, NAMPT, STIP1, ARIH2, CD177, TXNRD1, CALD1, USO1, XPO1, VASP, ANXA4, PIN1, APOA4, KMT2B, GET3, CRP, PGM2, CD5L, RTEL1, C1QC, PRPS2, SCFD1, FAS, CUL3, APOB, AMPD3, XPNPEP1, SFPQ, LIX1L, OXSR1, TET2, A1BG, FLOT2, IGLL1, GLRX3, KPNB1, NPM1, EFHD2, FAF1, DCTN2, VAMP3, CRKL, HNRNPK, ANXA7, RETN, CBX3, VDAC3, FN1, GSTO1, BCAP31, TSNAX, OSTF1, APOH, DCXR, EPB42, ARPC4, PPBP, SERPINF2, PGAM1, PCNP, WNK1, OLA1, PTPRC, PDIA3, HNRNPD, TBCA, CCS, PSME1, DDB1, ACLY, STX7, MYL6, COPS5, ANXA5, CFB, SAA2, GPX1, PAFAH1B1, ACTN4, NQO2, CSE1L, NOP2, PGM1, GNAI2, IPO7, AZGP1, RAC1, C1R, RNASE3, FLNA, GSTT1, PSMD5, APOE, PFDN2, CAPG, RFESD, PPP2R1A, UBAC1, ZYX, BLVRB, ADH5, ANK1, CBR1, ANXA6, RHOA, CALM2, C1S, MCTS1, ORM1, MAP2, DNPH1, C1QA, RHD, RBP2, ACTG1, RAN, PA2G4, GFM1, LXN, IPO9, HBZ, APOA1, CFHR1, CSN3, PGK1, RPIA, PSMD2, FDPS, RHAG, RAB1B, ATP6V1D, PLIN3, ARF1, ITIH2, DNPEP, ITIH4, VTA1, APOL1, UBR4, HBM, PNPO, LSP1, PDCD6, FERMT3, AP2B1, UBE2N, EEF1G, NME2, PYGL, MNDA, UBE2O, EEF2, BIN2, HINT1, CLIC1, CAPS2, HBE1, ACAA1, LIMS1, TPM3, CLIC4, XPO7, G6PD, RSU1, HBB, COPS6, NSF, CRLF3, APOC3, SCP2, TPM1, PEPD, SLC25A6, ARRB2, PRTN3, DPP3, GLIPR2, BLMH, NEDD8, TFRC, MUC19, C1QB, HBD, PSMD3, ADD2, DNM2, ISG15, BROX, HNRNPU, CPN2, TPM4, UBB, AP2A1, XRN1, AUTS2, ANXA2, CSRP1, USP9X, IPO5, DHFR, IGK, HERC1, HDGF, PEBP1, LZIC, COPS8, SLC14A1, CUL1, UBE2K, RAB14, PSMF1, ARPC2, TNPO1, PSME2, GSTP1, TBCEL, VDAC1, FLNC, ASPM, COPS7B, RTN3, PLEK, THRB, RIC8A, S100A6, ANK3, EEF1D, RAB10, COPS4, FSCN1, NUDT5, RAB6B, IST1, CAP1, LDHB, CCT6A, DEFA1, HMGB1, KNG1, MYL4, RAB8A, PROS1, PON1, MMRN1, MX1, SERPINA3, MVP, GSTM3, ACTN1, DBNL, APOD, HPRT1, RGS10, UCHL5, HEBP1, AMBP, HBG2, GPX4, GRHPR, EIF3M, MIF, ZNF74, GMPR2, ANXA3, LASP1, RTCA, ATG3, CAND1, NAGK, CASP3, CUL2, TGM2, ACTB, PPIL1, PSMD1, SCN2A, HK3, DCUN1D1, DDI2, ATXN3, RBX1, HMGB2, LAMA2, ADD1, HSPB1, NCKAP1, FKBP4, NME1, VDAC2, FCGBP, DOT1L, CYP21A2, LCN2, TYRP1, MT-CYB, TSN, MMP8, CDC42, HDDC2, RAB5C, UCHL3, ERVMER34-1, APOBR, UBA1, CMBL, PSMD6, THOP1, ANXA11, ARF6, CAB39, ITIH3, MMP9, APOC1, PRDX5, PPIA, WASF3, ACTC1, CTSG, STAB2, PPIB, VBP1, APEH, HAGH, PCBP1, TXNL1, MTCL1, CDC37, HDHD2, PSMD9, VWF, CALR, GSX1, DCTN1, RAB21, ABCB6, MRS2, AP2S1, ITIH1, PZP, RRM1, SPAG1, AHCY, AGO2, PSMD7, GMDS, H2AZ1, APOA2, ANXA1, HBG1, RAP1B
